Paper: PMC3978518
Gene lists read by software from the paper's tables and supplementary files (Rummagene). Names were converted to human gene symbols, whatever the organism studied; row order is not kept.

Column: genes-05-00176.pdf-1-Gene
Genes (19): CERKL CNGA1 CNGA3 CNGB1 CNGB3 CRB1 EYS GNAT1 GRK1 MERTK PDE6A PDE6B PROM1 RDH12 RDH5 RHO RLBP1 RP1 RPE65

Column: genes-05-00176.pdf-4-Gene
Genes (9): AHI1 ARL13B ARL6 BBS1 BBS10 BBS12 BBS2 BBS5 CDH23

Column: genes-05-00176.pdf-5-Gene
Genes (8): CDH23 CEP290 IQCB1 NPHP4 TCTN2 TMEM67 TTC8 USH1G

Column: genes-05-00176-s001.pdf-0-Unnamed_0
Caption: in silico analysis predicted these variants to have a deleterious effect on protein function (**Table S1**)  Supplementary Information (PDF, 52 KB)  Click here for additional data file
Genes (15): AIPL1 BEST1 CERKL CLRN1 CNGA1 CNGA3 CNGB1 CRB1 EYS GNAT1 NMNAT1 PDE6A PDE6B RDH12 RDH5

Column: genes-05-00176-s001.pdf-1-Unnamed_0
Caption: in silico analysis predicted these variants to have a deleterious effect on protein function (**Table S1**)  Supplementary Information (PDF, 52 KB)  Click here for additional data file
Genes (14): ARL13B ARL6 BBS1 BBS12 BBS5 CDH23 RHO RLBP1 RPE65 RPGRIP1 SEMA4A TMEM67 TULP1 ZNF513
